Paper: PMC9738330
Source: Rummagene, which extracts columns of genes from supplementary tables. Genes are given as human symbols even where the study used another organism, and not in the table's order.

Column: ijms-23-15060.nxml--Transcription_Factor
Caption: were also performed using oligonucleotides corresponding to consensus binding sites for different transcription factors (**Table 3**)  Sequence of oligonucleotides corresponding to consensus binding sites for different transcription factors used in EMSA assaysRBP2GLIIKZF1SP1KLF6HLTFZEB1HAND1
Genes (8): HAND1, IKZF1, ZEB1, KLF6, HLTF, RBP2, GLI1, SP1
